Gene lists read by software from the paper's tables and supplementary files (Rummagene). Names were converted to human gene symbols, whatever the organism studied; row order is not kept.

Genes (17): MINDY2, NUAK2, RPS14, ADGRF4, PCGF2, SLC25A25, PLD4, SH2D3C, SGSM2, RBP3, PROK2, TMEM132D, ZNF638, EXOSC1, SEZ6, FGFBP3, MAP3K20
Column: NIHMS1537448-supplement-SI_dataset_2.xlsx-SI_Dataset_S2_MAGMA-neural-gene-Unnamed_432
Caption: of 698 manually curated gene sets with a neural theme (subdivided into eight categories) (**Supplementary Dataset 2**)

Genes (17): RAVER1, HSPA8, MMS19, VEZF1, CNIH2, PRPH2, ABI2, TMEM132E, BLTP3B, XPOT, TCF7L1, CLBA1, BCAN, CPT1C, HERC1, DUSP3, ZBTB7A
Column: NIHMS1537448-supplement-SI_dataset_2.xlsx-SI_Dataset_S2_MAGMA-neural-gene-Unnamed_433
Caption: of 698 manually curated gene sets with a neural theme (subdivided into eight categories) (**Supplementary Dataset 2**)

Genes (16): RDX, NEUROG2, CADM2, ARL6, APC2, SYT2, TMEM170B, ZBTB7B, TNRC6A, NSD1, JAG2, ZNF106, ANKRD2, DMBX1, PDCD7, ZFAND5
Column: NIHMS1537448-supplement-SI_dataset_2.xlsx-SI_Dataset_S2_MAGMA-neural-gene-Unnamed_434
Caption: of 698 manually curated gene sets with a neural theme (subdivided into eight categories) (**Supplementary Dataset 2**)

Genes (16): UBR3, CLPX, CACNG2, PI4K2A, BRF1, REST, TNFAIP1, ZIC4, STING1, LUZP1, TAAR1, ZC3H3, PPM1E, NPAS3, ALS2, NOC2L
Column: NIHMS1537448-supplement-SI_dataset_2.xlsx-SI_Dataset_S2_MAGMA-neural-gene-Unnamed_435
Caption: of 698 manually curated gene sets with a neural theme (subdivided into eight categories) (**Supplementary Dataset 2**)

Genes (17): STXBP5, PI4K2A, DENND4A, SEMA3A, GSC, POMK, TLCD4, LHX5, WDR13, TTC7B, SLC4A8, ZDHHC21, RET, NRIP3, OR11H6, PAX8, GJA10
Column: NIHMS1537448-supplement-SI_dataset_2.xlsx-SI_Dataset_S2_MAGMA-neural-gene-Unnamed_436
Caption: of 698 manually curated gene sets with a neural theme (subdivided into eight categories) (**Supplementary Dataset 2**)

Genes (17): C10orf62, OR11H4, ZDHHC3, SLC30A7, MLST8, SLC32A1, GRIN2D, TUBB3, SLMAP, CALM3, RFX4, CREG2, MEGF11, DENND10, EIF4ENIF1, TMEM107, TLCD4-RWDD3
Column: NIHMS1537448-supplement-SI_dataset_2.xlsx-SI_Dataset_S2_MAGMA-neural-gene-Unnamed_437
Caption: of 698 manually curated gene sets with a neural theme (subdivided into eight categories) (**Supplementary Dataset 2**)

Genes (16): HMGXB3, MACF1, JAKMIP2, MAP2K1, EBF2, ADA2, DLC1, TAMALIN, RHO, KAT6A, MORN4, ZFP36L2, CEP170B, TNFAIP8, OSGEP, SLX4
Column: NIHMS1537448-supplement-SI_dataset_2.xlsx-SI_Dataset_S2_MAGMA-neural-gene-Unnamed_438
Caption: of 698 manually curated gene sets with a neural theme (subdivided into eight categories) (**Supplementary Dataset 2**)

Genes (15): KDM2B, FOXG1, ACCSL, PHOSPHO1, AVPI1, RNASE4, LHX3, BASP1, SNAPC5, OR5AC2, DLG2, SPRED1, ATP5F1A, TNFRSF25, ZFYVE16
Column: NIHMS1537448-supplement-SI_dataset_2.xlsx-SI_Dataset_S2_MAGMA-neural-gene-Unnamed_439
Caption: of 698 manually curated gene sets with a neural theme (subdivided into eight categories) (**Supplementary Dataset 2**)

Genes (16): HMGA2, TPM1, TOP3B, PINK1, LRRTM4, LMNB2, BBS12, ZFYVE27, SLC17A8, PRRG3, ZMYM2, NUP37, RLBP1, ZBTB18, ZWILCH, NRXN3
Column: NIHMS1537448-supplement-SI_dataset_2.xlsx-SI_Dataset_S2_MAGMA-neural-gene-Unnamed_440
Caption: of 698 manually curated gene sets with a neural theme (subdivided into eight categories) (**Supplementary Dataset 2**)

Genes (17): VPS18, ROBO1, TPD52, GSX2, OXA1L, DISP1, MARCKSL1, SFRP5, SEMA6B, CLASP2, NALCN, PUM1, SMAD3, SHKBP1, ALX1, ACBD7, ZNF148
Column: NIHMS1537448-supplement-SI_dataset_2.xlsx-SI_Dataset_S2_MAGMA-neural-gene-Unnamed_441
Caption: of 698 manually curated gene sets with a neural theme (subdivided into eight categories) (**Supplementary Dataset 2**)

Genes (16): LAMC3, NPAS4, NAPB, CPE, LYNX1, CYS1, PRR18, CDK2AP1, AHNAK2, ZBTB21, ZIC5, HYOU1, SLC7A7, GOLGA7B, ROBO2, AAGAB
Column: NIHMS1537448-supplement-SI_dataset_2.xlsx-SI_Dataset_S2_MAGMA-neural-gene-Unnamed_442
Caption: of 698 manually curated gene sets with a neural theme (subdivided into eight categories) (**Supplementary Dataset 2**)

Genes (17): PYGO2, MED29, AGRN, IFT88, CERS3, DDR2, JPH3, CRTAC1, MBOAT7, PRMT5, RIMS2, ZNF385A, ROM1, CRIP2, IQCH, TRANK1, ARFGEF2
Column: NIHMS1537448-supplement-SI_dataset_2.xlsx-SI_Dataset_S2_MAGMA-neural-gene-Unnamed_443
Caption: of 698 manually curated gene sets with a neural theme (subdivided into eight categories) (**Supplementary Dataset 2**)

Genes (17): RORA, NRCAM, R3HCC1L, DNER, DIRAS1, NPRL3, FKRP, PEX1, RFX6, EHMT2, MAP2K5, ZNF449, TRAPPC9, GRID2IP, C14orf93, DLL1, DPYSL4
Column: NIHMS1537448-supplement-SI_dataset_2.xlsx-SI_Dataset_S2_MAGMA-neural-gene-Unnamed_444
Caption: of 698 manually curated gene sets with a neural theme (subdivided into eight categories) (**Supplementary Dataset 2**)

Genes (17): RP1, EIF2AK4, GRIN1, PSMD2, ZNF654, GTF3C1, SKOR1, MKKS, STAMBP, LCLAT1, PGR, CADPS2, R3HDM2, TSHZ2, TCTN1, ATP2B2, PSME1
Column: NIHMS1537448-supplement-SI_dataset_2.xlsx-SI_Dataset_S2_MAGMA-neural-gene-Unnamed_445
Caption: of 698 manually curated gene sets with a neural theme (subdivided into eight categories) (**Supplementary Dataset 2**)

Genes (17): TRPC6, FOXP2, MCPH1, ARHGDIA, TBR1, TSNARE1, UNC13C, PIAS1, IQSEC3, CMA1, BSX, TLK2, ADNP, RPGR, ZNF710, NCOA3, SOX11
Column: NIHMS1537448-supplement-SI_dataset_2.xlsx-SI_Dataset_S2_MAGMA-neural-gene-Unnamed_446
Caption: of 698 manually curated gene sets with a neural theme (subdivided into eight categories) (**Supplementary Dataset 2**)

Genes (15): AXIN1, DDB1, ZNF76, EAPP, TTC8, CHMP4B, PPP1R14D, CHL1, RPE65, LY6H, ITGA11, RALGAPB, TTC21B, ANGPTL5, FOXQ1
Column: NIHMS1537448-supplement-SI_dataset_2.xlsx-SI_Dataset_S2_MAGMA-neural-gene-Unnamed_447
Caption: of 698 manually curated gene sets with a neural theme (subdivided into eight categories) (**Supplementary Dataset 2**)

Genes (15): CEP41, RAPGEF4, SNX6, HELT, SPEF2, UBE2D2, AXIN2, CEP126, RPL24, CPLX2, HCN2, SF1, CORO2B, IGSF22, ZDHHC22
Column: NIHMS1537448-supplement-SI_dataset_2.xlsx-SI_Dataset_S2_MAGMA-neural-gene-Unnamed_448
Caption: of 698 manually curated gene sets with a neural theme (subdivided into eight categories) (**Supplementary Dataset 2**)

Genes (15): PGAP1, UNC13C, ANP32A, MYO9B, DTX1, RPL27A, FRS2, FAM177A1, NIM1K, CFAP300, NME5, PAG1, DLST, EIF2AK4, FOXP4
Column: NIHMS1537448-supplement-SI_dataset_2.xlsx-SI_Dataset_S2_MAGMA-neural-gene-Unnamed_449
Caption: of 698 manually curated gene sets with a neural theme (subdivided into eight categories) (**Supplementary Dataset 2**)

Genes (15): CDH2, BIRC3, UPF3A, GLCE, CISD2, GOLGA3, RS1, FUZ, KCNH3, ANKRD50, AK7, PPARGC1A, ST8SIA3, ELP1, PPP2R3C
Column: NIHMS1537448-supplement-SI_dataset_2.xlsx-SI_Dataset_S2_MAGMA-neural-gene-Unnamed_450
Caption: of 698 manually curated gene sets with a neural theme (subdivided into eight categories) (**Supplementary Dataset 2**)

Genes (15): PRORP, PROKR2, RPRM, CIT, AP3M2, GOLGA4, LMO4, DNM1, KIF23, TEKT5, SORT1, COL18A1, MBOAT4, BIRC2, VPS37A
Column: NIHMS1537448-supplement-SI_dataset_2.xlsx-SI_Dataset_S2_MAGMA-neural-gene-Unnamed_451
Caption: of 698 manually curated gene sets with a neural theme (subdivided into eight categories) (**Supplementary Dataset 2**)

Genes (15): LIAS, TMEM123, SRI, VRK2, MYCBP2, SAG, TLE3, PRORP, SKOR2, KCNJ10, AP3B1, PJA2, TRIM71, RAD54L2, OR51E2
Column: NIHMS1537448-supplement-SI_dataset_2.xlsx-SI_Dataset_S2_MAGMA-neural-gene-Unnamed_452
Caption: of 698 manually curated gene sets with a neural theme (subdivided into eight categories) (**Supplementary Dataset 2**)

Genes (15): RTP1, LGR5, PLXNB1, ATXN1, UACA, AMER3, USP22, ZBTB40, NDEL1, UCHL1, CCR2, NFKBIA, MMP7, VAX1, WDR49
Column: NIHMS1537448-supplement-SI_dataset_2.xlsx-SI_Dataset_S2_MAGMA-neural-gene-Unnamed_453
Caption: of 698 manually curated gene sets with a neural theme (subdivided into eight categories) (**Supplementary Dataset 2**)

Genes (14): WFDC1, PLXNB2, ATXN7, TRPM6, CASK, PI15, ARL6, SEC23A, MMP20, LRRN2, LILRB3, SNX4, THSD4, TMEM151B
Column: NIHMS1537448-supplement-SI_dataset_2.xlsx-SI_Dataset_S2_MAGMA-neural-gene-Unnamed_454
Caption: of 698 manually curated gene sets with a neural theme (subdivided into eight categories) (**Supplementary Dataset 2**)

Genes (13): SLITRK1, MIB2, CCT8L2, PLP1, WNT16, PIWIL4, SCN1B, CIT, MMP27, CBR1, POMK, MYO9A, PRKRA
Column: NIHMS1537448-supplement-SI_dataset_2.xlsx-SI_Dataset_S2_MAGMA-neural-gene-Unnamed_455
Caption: of 698 manually curated gene sets with a neural theme (subdivided into eight categories) (**Supplementary Dataset 2**)

Genes (14): OPCML, KLK8, RAD9B, MMP10, PPP3CA, HTR1A, ZBTB45, EPHX2, MIA2, TNFSF11, SLX4, WNT3, SENP8, SCN8A
Column: NIHMS1537448-supplement-SI_dataset_2.xlsx-SI_Dataset_S2_MAGMA-neural-gene-Unnamed_456
Caption: of 698 manually curated gene sets with a neural theme (subdivided into eight categories) (**Supplementary Dataset 2**)

Genes (14): PPP1R9B, XYLB, MMP1, TP63, AKAP13, CEND1, PDZD2, TTBK2, GLDC, RIPOR1, PKM, CSDE1, PRPF39, CCL2
Column: NIHMS1537448-supplement-SI_dataset_2.xlsx-SI_Dataset_S2_MAGMA-neural-gene-Unnamed_457
Caption: of 698 manually curated gene sets with a neural theme (subdivided into eight categories) (**Supplementary Dataset 2**)

Genes (14): LMNB2, MMP13, TOM1L2, CHRD, SDHD, DLGAP5, USP18, ZEB2, YLPM1, ERICH3, ANK1, PSD3, ARHGAP45, HEXA
Column: NIHMS1537448-supplement-SI_dataset_2.xlsx-SI_Dataset_S2_MAGMA-neural-gene-Unnamed_458
Caption: of 698 manually curated gene sets with a neural theme (subdivided into eight categories) (**Supplementary Dataset 2**)

Genes (14): CDH4, ARMH4, DCUN1D5, SYNPO, YME1L1, AGRN, SHANK3, TTL, ADPGK, MPHOSPH8, EIF3C, HSP90AA1, SEMA3F, PRPH
Column: NIHMS1537448-supplement-SI_dataset_2.xlsx-SI_Dataset_S2_MAGMA-neural-gene-Unnamed_459
Caption: of 698 manually curated gene sets with a neural theme (subdivided into eight categories) (**Supplementary Dataset 2**)

Genes (14): GPR158, ZIC5, RHBDF1, DYNC1I1, MCM4, PPP2R5E, SLC4A4, COMMD1, DYNC2H1, TMEM151A, NEO1, YWHAE, SFRP2, ARSG
Column: NIHMS1537448-supplement-SI_dataset_2.xlsx-SI_Dataset_S2_MAGMA-neural-gene-Unnamed_460
Caption: of 698 manually curated gene sets with a neural theme (subdivided into eight categories) (**Supplementary Dataset 2**)

Genes (14): HYAL2, SHC1, RPRML, ZC3H14, PHB1, PLXNA4, GDF7, TSPYL2, ADM, HCN4, DKK1, PPP1R36, LLGL1, LRRC40
Column: NIHMS1537448-supplement-SI_dataset_2.xlsx-SI_Dataset_S2_MAGMA-neural-gene-Unnamed_461
Caption: of 698 manually curated gene sets with a neural theme (subdivided into eight categories) (**Supplementary Dataset 2**)

Genes (14): TPX2, SHH, NPTN, SLC2A10, RDH10, EFHC1, CHD8, ANO9, ANK1, ATP6V1D, ZCCHC7, NAPA, AMPD3, LRRC3B
Column: NIHMS1537448-supplement-SI_dataset_2.xlsx-SI_Dataset_S2_MAGMA-neural-gene-Unnamed_462
Caption: of 698 manually curated gene sets with a neural theme (subdivided into eight categories) (**Supplementary Dataset 2**)

Genes (14): HEATR5B, ZDHHC2, ARG2, CD276, EPB41L1, PDGFD, AK8, RIMS1, ARHGAP33, SIX1, TNFRSF11A, AKAP5, DENND5A, MAP6D1
Column: NIHMS1537448-supplement-SI_dataset_2.xlsx-SI_Dataset_S2_MAGMA-neural-gene-Unnamed_463
Caption: of 698 manually curated gene sets with a neural theme (subdivided into eight categories) (**Supplementary Dataset 2**)

Genes (14): NCOA6, DENND5B, AXL, OLIG3, SLC1A1, TPH2, ATP1A1, ZDHHC20, NRXN1, INSYN1, PEX11B, SLC39A9, LAMTOR1, DDI1
Column: NIHMS1537448-supplement-SI_dataset_2.xlsx-SI_Dataset_S2_MAGMA-neural-gene-Unnamed_464
Caption: of 698 manually curated gene sets with a neural theme (subdivided into eight categories) (**Supplementary Dataset 2**)

Genes (14): SLC1A2, FGF18, BMPER, AK7, KCTD4, PTGR2, MYCBP2, ZDHHC7, CASP4, INO80, VAPA, PREX2, TBC1D21, TRAF7
Column: NIHMS1537448-supplement-SI_dataset_2.xlsx-SI_Dataset_S2_MAGMA-neural-gene-Unnamed_465
Caption: of 698 manually curated gene sets with a neural theme (subdivided into eight categories) (**Supplementary Dataset 2**)

Genes (13): VIRMA, ARX, CASP5, SERTM1, ZNF423, LOXL1, PROKR2, RGS7, HESX1, ZEB2, RALGAPA1, SLC1A3, TXNDC5
Column: NIHMS1537448-supplement-SI_dataset_2.xlsx-SI_Dataset_S2_MAGMA-neural-gene-Unnamed_466
Caption: of 698 manually curated gene sets with a neural theme (subdivided into eight categories) (**Supplementary Dataset 2**)

Genes (14): BLVRB, SYNRG, STOML1, TSHZ2, CARD18, MAZ, KIF1B, SLC4A3, FGF16, TRIM71, BHLHE22, ZNF410, GSX2, ZNF318
Column: NIHMS1537448-supplement-SI_dataset_2.xlsx-SI_Dataset_S2_MAGMA-neural-gene-Unnamed_467
Caption: of 698 manually curated gene sets with a neural theme (subdivided into eight categories) (**Supplementary Dataset 2**)

Genes (14): ALKBH1, RTP1, MAPK8IP3, SLCO1C1, SIRPA, RGL2, SLC6A3, CCDC33, FBXO45, ZNF365, IQSEC3, RNF141, NRP2, MAP6D1
Column: NIHMS1537448-supplement-SI_dataset_2.xlsx-SI_Dataset_S2_MAGMA-neural-gene-Unnamed_468
Caption: of 698 manually curated gene sets with a neural theme (subdivided into eight categories) (**Supplementary Dataset 2**)

Genes (14): SLC6A4, GPR62, ZNF423, TAF7L, CLCA2, KIAA1217, TBATA, TCAF1, SLIRP, NRP1, GRIA4, CYP11A1, TTL, VPS13A
Column: NIHMS1537448-supplement-SI_dataset_2.xlsx-SI_Dataset_S2_MAGMA-neural-gene-Unnamed_469
Caption: of 698 manually curated gene sets with a neural theme (subdivided into eight categories) (**Supplementary Dataset 2**)

Genes (14): GDF7, ALKBH1, ZNF44, PLCB1, SEMA7A, GTF2A1, SLC7A6, SLC6A6, RYR1, TAOK2, SHANK2, LYVE1, TBC1D32, GPR137C
Column: NIHMS1537448-supplement-SI_dataset_2.xlsx-SI_Dataset_S2_MAGMA-neural-gene-Unnamed_470
Caption: of 698 manually curated gene sets with a neural theme (subdivided into eight categories) (**Supplementary Dataset 2**)

Genes (14): RDH10, SLC9A1, SP8, SLC25A13, ZNF442, MSANTD4, AP2A2, ANKRD34A, AGTPBP1, ALDH1A2, BMP1, UBL7, PACS1, GALC
Column: NIHMS1537448-supplement-SI_dataset_2.xlsx-SI_Dataset_S2_MAGMA-neural-gene-Unnamed_471
Caption: of 698 manually curated gene sets with a neural theme (subdivided into eight categories) (**Supplementary Dataset 2**)

Genes (13): KBTBD3, WASF3, POM121C, IPMK, LDB1, ZNF563, ARID3B, ALDOC, C4orf50, POLQ, CUX2, SLC12A2, CPSF2
Column: NIHMS1537448-supplement-SI_dataset_2.xlsx-SI_Dataset_S2_MAGMA-neural-gene-Unnamed_472
Caption: of 698 manually curated gene sets with a neural theme (subdivided into eight categories) (**Supplementary Dataset 2**)

Genes (14): CD151, CRMP1, TMEM132E, RPGRIP1L, LYSET, AASDHPPT, ACTB, SLC18A2, SGPL1, ZNF664, AK8, PTF1A, ESPN, CLK3
Column: NIHMS1537448-supplement-SI_dataset_2.xlsx-SI_Dataset_S2_MAGMA-neural-gene-Unnamed_473
Caption: of 698 manually curated gene sets with a neural theme (subdivided into eight categories) (**Supplementary Dataset 2**)

Genes (12): EDC3, CELF2, ZDHHC17, FOXH1, ADGRB3, DDN, CAMKK1, SPRN, IRAG1, OR10A4, OLIG3, SLC18A3
Column: NIHMS1537448-supplement-SI_dataset_2.xlsx-SI_Dataset_S2_MAGMA-neural-gene-Unnamed_474
Caption: of 698 manually curated gene sets with a neural theme (subdivided into eight categories) (**Supplementary Dataset 2**)

Genes (14): CASP4, SERPINA11, PTPRK, SPTAN1, GUCY1A2, SMARCA1, ZNF804A, FAM181B, ARX, MBD4, RYBP, CYP1A1, TFAP2E, TMOD2
Column: NIHMS1537448-supplement-SI_dataset_2.xlsx-SI_Dataset_S2_MAGMA-neural-gene-Unnamed_475
Caption: of 698 manually curated gene sets with a neural theme (subdivided into eight categories) (**Supplementary Dataset 2**)

Genes (14): SMN1, ZNF804B, UBE3C, BAZ1B, GSX2, MYH10, ADAP1, SERPINA9, OTP, VPS52, HS3ST4, CYP1A2, ALKBH8, FREM2
Column: NIHMS1537448-supplement-SI_dataset_2.xlsx-SI_Dataset_S2_MAGMA-neural-gene-Unnamed_476
Caption: of 698 manually curated gene sets with a neural theme (subdivided into eight categories) (**Supplementary Dataset 2**)

Genes (14): PTPRM, BTAF1, ICMT, ELMOD1, MYH11, ZNF827, CSK, NEFH, SMO, ATXN1L, SERPINA12, GALNT9, FBXO45, PPP1R9B
Column: NIHMS1537448-supplement-SI_dataset_2.xlsx-SI_Dataset_S2_MAGMA-neural-gene-Unnamed_477
Caption: of 698 manually curated gene sets with a neural theme (subdivided into eight categories) (**Supplementary Dataset 2**)

Genes (13): KIF7, ZNF860, CDH5, EBF3, TMEM151A, SLC25A18, MCAM, SUZ12, LMAN1L, PSTPIP2, SMPD1, CKB, SERPINA4
Column: NIHMS1537448-supplement-SI_dataset_2.xlsx-SI_Dataset_S2_MAGMA-neural-gene-Unnamed_478
Caption: of 698 manually curated gene sets with a neural theme (subdivided into eight categories) (**Supplementary Dataset 2**)

Genes (14): MUC2, DAGLB, ANK1, CPLX3, PAPSS2, CSMD1, ADNP, INKA1, SNCA, ASPM, SCRIB, ZP4, COX5B, SERPINA5
Column: NIHMS1537448-supplement-SI_dataset_2.xlsx-SI_Dataset_S2_MAGMA-neural-gene-Unnamed_479
Caption: of 698 manually curated gene sets with a neural theme (subdivided into eight categories) (**Supplementary Dataset 2**)

Genes (12): ZSWIM6, TBX18, SNCG, ULK3, SLN, ATP6V1E1, OTUD7A, FEZF1, PDZD8, OR10A4, KAT6B, PRKCB
Column: NIHMS1537448-supplement-SI_dataset_2.xlsx-SI_Dataset_S2_MAGMA-neural-gene-Unnamed_480
Caption: of 698 manually curated gene sets with a neural theme (subdivided into eight categories) (**Supplementary Dataset 2**)

Genes (13): SLC19A2, PIGN, TMEM121B, OR8A1, SERPINA3, SNTA1, LARGE1, WWC1, SCAMP2, KMT5B, TFAP2E, CTR9, ANKFY1
Column: NIHMS1537448-supplement-SI_dataset_2.xlsx-SI_Dataset_S2_MAGMA-neural-gene-Unnamed_481
Caption: of 698 manually curated gene sets with a neural theme (subdivided into eight categories) (**Supplementary Dataset 2**)

Genes (13): GSE1, MTA2, SOD1, CAND1, TAFA1, NPAT, DICER1, SSBP3, FOXRED1, LHX8, MAP2, MPI, ATXN1L
Column: NIHMS1537448-supplement-SI_dataset_2.xlsx-SI_Dataset_S2_MAGMA-neural-gene-Unnamed_482
Caption: of 698 manually curated gene sets with a neural theme (subdivided into eight categories) (**Supplementary Dataset 2**)

Genes (13): ZNF280B, VN1R4, GOT1, LRRTM1, APP, FAM219B, SKOR2, PLXNB2, DLG5, SOD2, CERS3, OPCML, ATM
Column: NIHMS1537448-supplement-SI_dataset_2.xlsx-SI_Dataset_S2_MAGMA-neural-gene-Unnamed_483
Caption: of 698 manually curated gene sets with a neural theme (subdivided into eight categories) (**Supplementary Dataset 2**)

Genes (12): SPANXD, AIFM3, FAT4, DRAXIN, LINS1, ADAMTS10, CADM1, COX5A, NOG, EIF4G2, SOX2, SLC25A3
Column: NIHMS1537448-supplement-SI_dataset_2.xlsx-SI_Dataset_S2_MAGMA-neural-gene-Unnamed_484
Caption: of 698 manually curated gene sets with a neural theme (subdivided into eight categories) (**Supplementary Dataset 2**)

Genes (11): ALDH1A3, PNMA3, SCAMP5, GCM2, DDX10, BAIAP2, FKBP8, TAF9, SOX10, FEZF1, AP1B1
Column: NIHMS1537448-supplement-SI_dataset_2.xlsx-SI_Dataset_S2_MAGMA-neural-gene-Unnamed_485
Caption: of 698 manually curated gene sets with a neural theme (subdivided into eight categories) (**Supplementary Dataset 2**)

Genes (11): FRYL, SPAST, CLNS1A, PPCDC, CHSY1, C11orf87, ITGB1BP1, CNTN2, PTPRS, NIPBL, EGR1
Column: NIHMS1537448-supplement-SI_dataset_2.xlsx-SI_Dataset_S2_MAGMA-neural-gene-Unnamed_486
Caption: of 698 manually curated gene sets with a neural theme (subdivided into eight categories) (**Supplementary Dataset 2**)

Genes (12): PCSK6, OR8A1, NEIL1, BRD4, KCNQ3, DPCD, MMP20, BCORL1, ALDH6A1, ZC3H12C, AMZ1, SPG7
Column: NIHMS1537448-supplement-SI_dataset_2.xlsx-SI_Dataset_S2_MAGMA-neural-gene-Unnamed_487
Caption: of 698 manually curated gene sets with a neural theme (subdivided into eight categories) (**Supplementary Dataset 2**)

Genes (12): LHX8, ADGRA2, TM2D3, RC3H1, OLIG1, PTPRD, KLF4, TAS2R10, RDX, WARS1, MAN2C1, SPP1
Column: NIHMS1537448-supplement-SI_dataset_2.xlsx-SI_Dataset_S2_MAGMA-neural-gene-Unnamed_488
Caption: of 698 manually curated gene sets with a neural theme (subdivided into eight categories) (**Supplementary Dataset 2**)

Genes (11): SIN3A, TSKU, SPR, TARS3, STK11, WASL, FDX1, BCAT1, TRIP11, PCDH9, NDRG2
Column: NIHMS1537448-supplement-SI_dataset_2.xlsx-SI_Dataset_S2_MAGMA-neural-gene-Unnamed_489
Caption: of 698 manually curated gene sets with a neural theme (subdivided into eight categories) (**Supplementary Dataset 2**)

Genes (10): SPTAN1, LHX2, MTMR10, ARHGAP20, OBSCN, SH2D3C, PTPN9, GRIN1, PLXNA4, SS18L1
Column: NIHMS1537448-supplement-SI_dataset_2.xlsx-SI_Dataset_S2_MAGMA-neural-gene-Unnamed_490
Caption: of 698 manually curated gene sets with a neural theme (subdivided into eight categories) (**Supplementary Dataset 2**)

Genes (11): TRPM1, ALDH7A1, UBR5, CNTNAP2, SPTBN2, RECQL4, CABIN1, TGM1, SNUPN, POU2AF2, PABPC1L2B
Column: NIHMS1537448-supplement-SI_dataset_2.xlsx-SI_Dataset_S2_MAGMA-neural-gene-Unnamed_491
Caption: of 698 manually curated gene sets with a neural theme (subdivided into eight categories) (**Supplementary Dataset 2**)

Genes (10): HAND1, AVEN, GPRASP1, IMP3, COX6B1, SSTR1, SLITRK5, POU3F2, KDM5C, CCDC30
Column: NIHMS1537448-supplement-SI_dataset_2.xlsx-SI_Dataset_S2_MAGMA-neural-gene-Unnamed_492
Caption: of 698 manually curated gene sets with a neural theme (subdivided into eight categories) (**Supplementary Dataset 2**)

Genes (11): HAND2, UBQLN1, SSTR2, CHRM5, CEND1, PPM1E, FN1, SNX33, ZBTB20, POU2AF1, ACTR3
Column: NIHMS1537448-supplement-SI_dataset_2.xlsx-SI_Dataset_S2_MAGMA-neural-gene-Unnamed_493
Caption: of 698 manually curated gene sets with a neural theme (subdivided into eight categories) (**Supplementary Dataset 2**)

Genes (11): IFT172, BTG4, AKAP6, ADARB1, KCNH7, TGM3, PHF23, CIMAP1C, STAU1, NAPA, PGBD4
Column: NIHMS1537448-supplement-SI_dataset_2.xlsx-SI_Dataset_S2_MAGMA-neural-gene-Unnamed_494
Caption: of 698 manually curated gene sets with a neural theme (subdivided into eight categories) (**Supplementary Dataset 2**)

Genes (11): PURA, PHGDH, ADAMTS2, TMEM266, ELOVL4, URB1, XPO5, RALYL, HOATZ, KATNBL1, PRKCG
Column: NIHMS1537448-supplement-SI_dataset_2.xlsx-SI_Dataset_S2_MAGMA-neural-gene-Unnamed_495
Caption: of 698 manually curated gene sets with a neural theme (subdivided into eight categories) (**Supplementary Dataset 2**)

Genes (11): IVD, URB2, TPM3, PITPNM3, GTF2IRD1, ETFA, VAMP2, LAYN, CHRM5, TSPAN7, LHX6
Column: NIHMS1537448-supplement-SI_dataset_2.xlsx-SI_Dataset_S2_MAGMA-neural-gene-Unnamed_496
Caption: of 698 manually curated gene sets with a neural theme (subdivided into eight categories) (**Supplementary Dataset 2**)

Genes (11): SYN1, SLC17A5, MED14, MAPKBP1, SETD2, SIK2, SPAG6, ANKS1B, ASAP1, EPB41L1, ISL2
Column: NIHMS1537448-supplement-SI_dataset_2.xlsx-SI_Dataset_S2_MAGMA-neural-gene-Unnamed_497
Caption: of 698 manually curated gene sets with a neural theme (subdivided into eight categories) (**Supplementary Dataset 2**)

Genes (11): SCAPER, CELSR1, NBEA, TGM7, PPP2R1B, CACHD1, BRSK2, NYNRIN, SV2B, SYN2, NDUFS2
Column: NIHMS1537448-supplement-SI_dataset_2.xlsx-SI_Dataset_S2_MAGMA-neural-gene-Unnamed_498
Caption: of 698 manually curated gene sets with a neural theme (subdivided into eight categories) (**Supplementary Dataset 2**)

Genes (11): TERB2, WASF1, TBX1, ADARB2, ALG9, ABI1, RCN2, RIMS1, TTK, FOXB1, KLK4
Column: NIHMS1537448-supplement-SI_dataset_2.xlsx-SI_Dataset_S2_MAGMA-neural-gene-Unnamed_499
Caption: of 698 manually curated gene sets with a neural theme (subdivided into eight categories) (**Supplementary Dataset 2**)

Genes (10): ALG9, TJP1, HS2ST1, C11orf87, PEAK1, EEF1A2, B9D1, CNTN2, DYRK1A, CCDC39
Column: NIHMS1537448-supplement-SI_dataset_2.xlsx-SI_Dataset_S2_MAGMA-neural-gene-Unnamed_500
Caption: of 698 manually curated gene sets with a neural theme (subdivided into eight categories) (**Supplementary Dataset 2**)

Genes (11): TRIM3, FLOT2, SH2D7, FDXACB1, SVIL, FABP4, SQOR, INTU, NKAIN3, HDAC4, TBCE
Column: NIHMS1537448-supplement-SI_dataset_2.xlsx-SI_Dataset_S2_MAGMA-neural-gene-Unnamed_501
Caption: of 698 manually curated gene sets with a neural theme (subdivided into eight categories) (**Supplementary Dataset 2**)

Genes (11): ZEB1, CIT, AGO2, DUT, CFAP68, CIB2, SLITRK2, TTN, RIMS2, KIAA0586, DPP8
Column: NIHMS1537448-supplement-SI_dataset_2.xlsx-SI_Dataset_S2_MAGMA-neural-gene-Unnamed_502
Caption: of 698 manually curated gene sets with a neural theme (subdivided into eight categories) (**Supplementary Dataset 2**)

Genes (11): PLD3, FAM227B, SETD5, DISC1, CKAP5, TDO2, KLHL32, PHLDB1, CACNB4, IDH3A, CRYAB
Column: NIHMS1537448-supplement-SI_dataset_2.xlsx-SI_Dataset_S2_MAGMA-neural-gene-Unnamed_503
Caption: of 698 manually curated gene sets with a neural theme (subdivided into eight categories) (**Supplementary Dataset 2**)

Genes (11): ELK1, ACSBG1, ANK3, SERP1, TERT, USP8, GABRA5, HSPB2, NCOA2, TPR, ZEB2
Column: NIHMS1537448-supplement-SI_dataset_2.xlsx-SI_Dataset_S2_MAGMA-neural-gene-Unnamed_504
Caption: of 698 manually curated gene sets with a neural theme (subdivided into eight categories) (**Supplementary Dataset 2**)

Genes (10): DNAJA4, MAFB, CNTN6, RGS7BP, SRPRA, NR2F1, NME1, ZNF518B, USP50, CACNB3
Column: NIHMS1537448-supplement-SI_dataset_2.xlsx-SI_Dataset_S2_MAGMA-neural-gene-Unnamed_505
Caption: of 698 manually curated gene sets with a neural theme (subdivided into eight categories) (**Supplementary Dataset 2**)

Genes (11): RPS3, KCNC3, SPPL2A, ADGRL2, TGFB2, GSAP, C11orf52, SKIC8, BHLHE22, MED12, MYT1L
Column: NIHMS1537448-supplement-SI_dataset_2.xlsx-SI_Dataset_S2_MAGMA-neural-gene-Unnamed_506
Caption: of 698 manually curated gene sets with a neural theme (subdivided into eight categories) (**Supplementary Dataset 2**)

Genes (11): ZNF607, HK1, DIXDC1, ABI1, CRABP1, WDR72, TGFB3, TJP2, MPPED1, CHMP2A, HTRA2
Column: NIHMS1537448-supplement-SI_dataset_2.xlsx-SI_Dataset_S2_MAGMA-neural-gene-Unnamed_507
Caption: of 698 manually curated gene sets with a neural theme (subdivided into eight categories) (**Supplementary Dataset 2**)

Genes (11): MBD5, IREB2, TRIB2, ARHGEF11, DNAAF4, THRA, XIRP2, HUWE1, ACTN1, DLAT, MAPT
Column: NIHMS1537448-supplement-SI_dataset_2.xlsx-SI_Dataset_S2_MAGMA-neural-gene-Unnamed_508
Caption: of 698 manually curated gene sets with a neural theme (subdivided into eight categories) (**Supplementary Dataset 2**)

Genes (9): TRPM5, THRB, ATP5PO, ENAM, PIH1D2, NME8, RTN4RL2, HYKK, CGNL1
Column: NIHMS1537448-supplement-SI_dataset_2.xlsx-SI_Dataset_S2_MAGMA-neural-gene-Unnamed_509
Caption: of 698 manually curated gene sets with a neural theme (subdivided into eight categories) (**Supplementary Dataset 2**)

Genes (10): ALDH1A2, SACK1C, SETD2, PSMA4, G3BP1, TLR2, NKAPD1, AP1S1, ZYG11B, RAD21L1
Column: NIHMS1537448-supplement-SI_dataset_2.xlsx-SI_Dataset_S2_MAGMA-neural-gene-Unnamed_510
Caption: of 698 manually curated gene sets with a neural theme (subdivided into eight categories) (**Supplementary Dataset 2**)

Genes (11): TSHZ1, CHRNA5, SLIT1, PTEN, TRPM7, TLR3, GLUL, MYOZ2, TIMM8B, NME7, LIPC
Column: NIHMS1537448-supplement-SI_dataset_2.xlsx-SI_Dataset_S2_MAGMA-neural-gene-Unnamed_511
Caption: of 698 manually curated gene sets with a neural theme (subdivided into eight categories) (**Supplementary Dataset 2**)

Genes (11): KCNS1, GDF11, BCL9L, SDHD, VSTM2B, TLR4, PARP6, CERS2, PRUNE2, EHD3, MORF4L1
Column: NIHMS1537448-supplement-SI_dataset_2.xlsx-SI_Dataset_S2_MAGMA-neural-gene-Unnamed_512
Caption: of 698 manually curated gene sets with a neural theme (subdivided into eight categories) (**Supplementary Dataset 2**)

Genes (11): PCDH9, CAMKV, BCO2, NR2E1, TMEM202, SLC2A8, RASGRF1, LUZP2, PACS2, SPRY2, MTOR
Column: NIHMS1537448-supplement-SI_dataset_2.xlsx-SI_Dataset_S2_MAGMA-neural-gene-Unnamed_513
Caption: of 698 manually curated gene sets with a neural theme (subdivided into eight categories) (**Supplementary Dataset 2**)

Genes (11): SLC40A1, TNR, CSPG4, FAH, LHFPL3, ZMPSTE24, GLI2, PAICS, PTS, PLXNB1, KCNS3
Column: NIHMS1537448-supplement-SI_dataset_2.xlsx-SI_Dataset_S2_MAGMA-neural-gene-Unnamed_514
Caption: of 698 manually curated gene sets with a neural theme (subdivided into eight categories) (**Supplementary Dataset 2**)

Genes (11): UBE2Q2, ARNT2, TCIRG1, TRIM2, GLI3, TOP2B, KCNC1, RAX, SLC25A12, HAPLN4, NCAM1
Column: NIHMS1537448-supplement-SI_dataset_2.xlsx-SI_Dataset_S2_MAGMA-neural-gene-Unnamed_515
Caption: of 698 manually curated gene sets with a neural theme (subdivided into eight categories) (**Supplementary Dataset 2**)

Paper: PMC6778520 (part 15 of 22)
